Paper: PMC9752864
Source: Rummagene, which extracts columns of genes from supplementary tables. Genes are given as human symbols even where the study used another organism, and not in the table's order.

Column: fphar-13-1069310.nxml--AQPs; fphar-13-1069310.nxml--AQP
Caption: organs; moreover, these drugs tend to regulate the expression of AQP1-5, especially that of AQP**4**  Chemicals used in TCM and targeted AQPAQP4AQP3AQP2AQP4AQP3AQP4AQP1AQP4AQP5AQP1AQP7AQP5AQP1AQP4
Genes (13): AQP7, AQP10, AQP2, AQP9, AQP4, AQP1, AQP6, MIP, AQP5, AQP3, AQP8, AQP12A, AQP11

Column: fphar-13-1069310.nxml--Targeted_AQP
Caption: organs; moreover, these drugs tend to regulate the expression of AQP1-5, especially that of AQP**4**  Chemicals used in TCM and targeted AQPAQP4AQP3AQP2AQP4AQP3AQP4AQP1AQP4AQP5AQP1AQP7AQP5AQP1AQP4
Genes (5): AQP5, AQP4, AQP7, AQP3, AQP1

Column: fphar-13-1069310.pdf-0-AQP0
Genes (12): AQP12A, AQP9, AQP3, AQP7, AQP8, AQP6, AQP10, AQP1, AQP4, AQP11, AQP2, AQP5
